Paper: PMC7367153
Gene lists read by software from the paper's tables and supplementary files (Rummagene). Names were converted to human gene symbols, whatever the organism studied; row order is not kept.

Column: Table_1.DOCX-0-ABL1
Caption: subsequently confirmed by Sanger sequencing (not shown). By using a fifty-six-genes NGS cancer panel (**Table S1**)  Click here for additional data file
Genes (7): BRAF, APC, ATM, AKT1, CDH1, ALK, CDKN2A

Column: Table_1.DOCX-0-CSF1R
Caption: subsequently confirmed by Sanger sequencing (not shown). By using a fifty-six-genes NGS cancer panel (**Table S1**)  Click here for additional data file
Genes (7): DNMT3A, EZH2, DDR2, ERBB2, ERBB4, CTNNB1, EGFR

Column: Table_1.DOCX-0-FBXW7
Caption: subsequently confirmed by Sanger sequencing (not shown). By using a fifty-six-genes NGS cancer panel (**Table S1**)  Click here for additional data file
Genes (7): FGFR2, FOXL2, FGFR3, GNA11, FGFR1, GNAQ, FLT3

Column: Table_1.DOCX-0-GNAS
Caption: subsequently confirmed by Sanger sequencing (not shown). By using a fifty-six-genes NGS cancer panel (**Table S1**)  Click here for additional data file
Genes (7): HRAS, HNF1A, IDH1, JAK2, IDH2, JAK3, KDR

Column: Table_1.DOCX-0-KIT
Caption: subsequently confirmed by Sanger sequencing (not shown). By using a fifty-six-genes NGS cancer panel (**Table S1**)  Click here for additional data file
Genes (5): MLH1, MET, KRAS, MSH6, MAP2K1

Column: Table_1.DOCX-0-NPM1
Caption: subsequently confirmed by Sanger sequencing (not shown). By using a fifty-six-genes NGS cancer panel (**Table S1**)  Click here for additional data file
Genes (7): PTEN, PIK3CA, RET, NRAS, RB1, PTPN11, PDGFRA

Column: Table_1.DOCX-0-SKT11
Caption: subsequently confirmed by Sanger sequencing (not shown). By using a fifty-six-genes NGS cancer panel (**Table S1**)  Click here for additional data file
Genes (6): SMARCB1, SMAD4, VHL, TSC1, SMO, SRC
